Paper: PMC6944452
Gene lists read by software from the paper's tables and supplementary files (Rummagene). Names were converted to human gene symbols, whatever the organism studied; row order is not kept.

Column: oncotarget-10-7251-s004.xlsx-Cluster_top_50_markers-gene
Genes (510): A2M, ACKR1, ACP5, ACTA2, ACTG2, ADAMTS1, ADCY4, ADCYAP1, ADGRL4, ADH1B, ADIRF, ADM, ADORA3, AICDA, AIF1, AKIRIN1, ALDH1A1, ALOX5, ANGPTL2, ANGPTL4, ANKRD44, ANTXR1, AOAH, APLNR, APOBEC3G, APOC2, APOD, AQP1, AREG, ARHGAP45, ASTN2, ATM, ATXN7, BATF, BCL11B, BIN2, BIRC5, BLM, BLNK, BTK, C16orf54, C1QA, C1QB, C1QC, C1S, C3, C4A, C4B, CADM1, CALCRL, CAMK4, CARD16, CASQ2, CCL13, CCL14, CCL17, CCL21, CCL4, CCL4L1, CCL4L2, CCL5, CCNB2, CCR8, CD14, CD163, CD177, CD1E, CD2, CD247, CD33, CD34, CD38, CD3G, CD4, CD68, CD69, CD7, CD79A, CD86, CD8A, CD8B, CD93, CD96, CDH11, CDH5, CDH6, CDK1, CDK15, CENPU, CEP135, CFD, CFI, CFP, CHI3L1, CHRNA1, CLDN5, CLEC14A, CLEC2D, CLNK, CMA1, CNN1, CNOT6L, COL10A1, COL12A1, COL14A1, COL1A1, COL1A2, COL3A1, COL5A2, COL6A1, COL6A3, COL8A1, COMP, COX4I2, COXFA4L2, COXFA4L3, CPA3, CPVL, CREB3L2, CRTAM, CSF1R, CSF2RA, CSRP2, CST7, CTHRC1, CTLA4, CTSG, CTSK, CTSW, CWF19L1, CXCL1, CXCL10, CXCL13, CXCL14, CXCL6, CXCL8, CXCR4, CXCR6, CYFIP2, CYYR1, DAPK2, DBNDD2, DCN, DEPP1, DERL3, DGKA, DHRS9, DIO2, DIPK2B, DNAAF1, DNAJB14, DNASE1L3, DPEP1, DPT, DUSP2, E2F5, EAF2, ECSCR, EDN1, EFHD1, EFNA1, EGFL7, EMCN, ENG, ENPP3, EPB41, EPHX2, EPS8, F13A1, F3, F5, FAAH2, FAP, FBLN1, FBLN2, FCER1A, FCER1G, FCGR2A, FCGR2B, FCGR3A, FCMR, FCRL5, FHL5, FKBP11, FKBP2, FLT3, FLVCR2, FN1, FOLR2, FOXP3, FRZB, FYB1, FYN, G0S2, GATA1, GATA2, GMPR, GNG11, GNLY, GPC3, GPM6B, GPR132, GPR15, GPR171, GPRC5C, GTPBP1, GZMA, GZMB, GZMH, GZMK, GZMM, HAS1, HAS2, HCK, HDC, HERPUD1, HERPUD2, HIGD1B, HLA-DOB, HLA-DQA1, HLA-DRA, HPGD, HPGDS, HS3ST1, HYAL2, ICOS, IFI27, IFI30, IGFBP3, IGLL1, IGLL5, IGSF6, IL12RB1, IL12RB2, IL18RAP, IL1B, IL1R2, IL1RN, IL21R, IL24, IL2RA, IL2RB, IL32, IL33R, IL7R, INHBA, INSR, IQCN, ISLR, ITGA11, ITGA2B, ITGAE, ITIH3, ITK, JAML, JCHAIN, JSRP1, KCNA3, KCNN4, KIR2DL4, KIT, KLRB1, KLRC1, KLRC2, KLRC3, KLRC4, KLRD1, KLRG1, KLRK1, KRT1, LAIR2, LAMP3, LCK, LGALS2, LINS1, LMOD1, LPAR1, LRRC15, LTB, LTC4S, LUM, LYZ, MAGEH1, MALL, MAOB, MARCO, MCM5, MEI1, MELK, MEST, MFAP2, MFAP5, MLPH, MMP1, MMP11, MMP12, MMP2, MMP3, MMRN1, MNDA, MOCS1, MPZL2, MPZL3, MS4A2, MS4A4A, MS4A6A, MS4A7, MSR1, MUSK, MUSTN1, MXRA8, MYDGF, MYH11, MYL9, MYLK, MZB1, NAP1L4, NCF1, NET1, NKG7, NOSTRIN, NRIP2, NTRK1, NUSAP1, OLFML3, OLR1, OMD, OR51E1, ORC4, OSR2, P2RX1, P2RX7, P2RY10, PAPPA, PARM1, PARP8, PASK, PBX4, PCLAF, PDCD4, PDE3B, PDGFRA, PDK4, PDPN, PECAM1, PIK3R6, PLA1A, PLA2G2A, PLN, PLPP5, PLVAP, PNOC, PODN, PODXL, POSTN, POU2AF1, PPP1R14A, PPP1R16B, PPP2R2B, PRCP, PRDX4, PRF1, PRG2, PRKCB, PROM1, PSTPIP1, PTGDS, PTGER4, PTGS1, PTGS2, PTP4A3, PTPN22, PTPRC, PVRIG, PYHIN1, RAB30, RAMP1, RAMP2, RAMP3, RARRES2, RASD1, RASGRP2, RASL12, RASSF4, RASSF5, RCN3, RERGL, RGS13, RGS5, RHEX, RIN2, RNASE1, RND3, RNF19A, RUNX2, S100A8, S100A9, S100B, SARAF, SCML4, SDC1, SDF2L1, SEC11C, SEL1L3, SELE, SELP, SERPINA1, SERPINA3, SERPINE2, SFRP2, SFRP4, SH2D1A, SH2D2A, SHCBP1, SHISA9, SIGLEC6, SIGLEC8, SIRPG, SLA2, SLAMF1, SLAMF6, SLAMF7, SLC18A2, SLC2A6, SLC7A5, SLCO2A1, SLF1, SMOC2, SOD3, SORBS1, SPAG4, SPARCL1, SPC25, SPOCK1, SPON1, SPON2, SPP1, SRPX, SRPX2, SSR4, ST6GAL1, STC1, STEAP1, STEAP2, STMN1, SYNPO2, SYTL3, TAGLN, TARP, TC2N, TEK, TFAP2C, THBS2, THBS4, THEMIS, THY1, TIGIT, TK1, TM4SF1, TMEM119, TMEM212, TMEM45A, TMEM71, TNC, TNF, TNFAIP6, TNFRSF17, TNFRSF18, TNFRSF1B, TNFRSF4, TNFRSF6B, TNFRSF8, TNFRSF9, TNFSF8, TOP2A, TP53INP1, TPD52, TPM2, TPSAB1, TPSB2, TPSD1, TPSG1, TPX2, TRAT1, TSKU, TSPAN7, TUBA4A, TWIST1, TXK, TXNDC5, TYMS, TYROBP, UCP2, UHRF1, VIT, VPREB3, VSIG4, VWA5A, VWF, WIPF3, WNT5A, XBP1, YPEL5, ZBTB32, ZFP36L2, ZKSCAN3, ZMAT1, ZNF165, ZNF683, ZWINT
